Source: Rummagene, which extracts columns of genes from supplementary tables. Genes are given as human symbols even where the study used another organism, and not in the table's order.

Genes (47): ABL1, ACTC1, ACVR2B, ALDH1A2, CFAP53, CFC1, CITED2, CRELD1, CRKL, DISP1, ELN, FLNA, FLT4, FOXH1, FOXL1, GATA4, GATA5, GATA6, GDF1, GJA1, HAND2, IRX4, JAG1, LEFTY2, MED13L, MMP21, MYH6, MYOM2, NFATC1, NKX2-5, NKX2-6, NODAL, NOTCH1, NOTCH2, NR2F2, PLXND1, RPSA, SEMA3D, SHROOM3, SMAD6, TAB2, TBX1, TBX20, TBX5, TLL1, ZFPM2, ZIC3
Column: hcg-12-e002694-s003.xlsx-D3-Genomics_England_CHD_Genes-EnsemblId_GRch38; hcg-12-e002694-s003.xlsx-D3-Genomics_England_CHD_Genes-Gene_Entity_Symbol; hcg-12-e002694-s003.xlsx-D5-Genomics_England_CHD_Genes_o-EnsemblId_GRch38; hcg-12-e002694-s003.xlsx-D5-Genomics_England_CHD_Genes_o-Gene_Entity_Symbol

Genes (34): ABL2, ACVR2A, ALDH1A1, BMP1, CERS1, CFC1B, CITED1, CRELD2, CRK, DISP2, FLNB, FOXS1, GATA5, GATA6, GJA4, HAND1, IRX6, JAG2, LEFTY1, MED13, MMP23B, MYH7, MYOM1, NFATC2, NKX2-3, NOTCH3, NR2F1, PLXNC1, SHROOM1, SMAD7, TAB3, TBX10, TBX4, ZFPM1
Column: hcg-12-e002694-s003.xlsx-D5-Genomics_England_CHD_Genes_o-Strict_Partners

Paper: PMC6798745
